Paper: PMC5223186
Gene lists read by software from the paper's tables and supplementary files (Rummagene). Names were converted to human gene symbols, whatever the organism studied; row order is not kept.

Column: srep40285-s4.xls-Sheet_1_3-Gene_Symbol
Caption: Supplemental Table 1
Genes (1842): TUBGCP3, HAS2, CCDC81, BZW1, SARAF, CDR2L, RPRD1A, THTPA, GCLC, LAMA3, DENND2B, RAP1GAP, CBX7, MRPL11, MCTS1, ZNF16, ARHGAP29, EN1, BDH1, TNFAIP1, PLAUR, NME5, SEC61B, STAC, TFPI, DOCK9, CAMK2G, MYCBP2, RASL11B, RNF44, DCXR, GOLIM4, ATP8B4, CYP1A2, UBR7, RPL15, KDELR2, PTGER2, DPP4, HLA-E, TTPAL, LDLRAP1, IDH3A, JADE2, ADAMTS2, KAT2B, BMP2, NRP1, ETS2, CHKB, PGAP4, TM6SF1, GEM, FBN1, GOLPH3, AHCYL1, OXCT1, GINS3, PEPD, LIPG, TMEM176B, GTF2H5, HLA-F, MAN2A2, KCNJ8, MGLL, CSNK1G3, SNCAIP, H2AC25, SEC14L2, HECTD4, ASPN, HEPH, AP2M1, LRRC1, PCP4, UTP18, WDR77, VCAM1, C11orf58, UCP2, SIN3B, PALMD, SPATA6, UBE2H, LAMA4, MC4R, MSC, ATP6V1B2, SNX1, BCL10, RAD51D, SYNGR2, SLC11A2, CHIC2, CPEB1, SMAGP, CUL4B, ACE2, KALRN, DAP, FOSB, HYI, RGS10, LPAR1, DRC8, DOK5, TPGS2, P3H2, BNC2, ASAH1, SATB1, FHL1, TNFAIP8, G6PD, ADAMTS3, CD248, TANK, TM7SF2, DHX9, COL15A1, P3H1, NSFL1C, ZMYM1, NEDD4L, COQ8A, DPM2, ATP6V1H, HSPB8, TPD52L1, DPYSL4, HSD17B6, EXOSC8, ELL2, DMPK, RNF141, USP9X, PRG2, FIRRM, DYNC1LI2, CEP15, PPP1R12A, TIMP3, MRPS14, DNAJC10, HGD, CARF, FEM1B, GLUD2, CDC50B, CCDC51, GREM2, GTPBP4, PLAAT3, SIX2, WNT5A, CLSTN2, RNF170, ERF, PLAGL1, DHX35, ISG20, PARVA, MMP10, OLFML2B, TWIST1, PTGFR, GFOD1, MCM5, EXOC7, SGPP1, SLC20A2, NARF, ZMAT3, PHF20, SLC39A8, BTG1, H2AC6, GCAT, JUN, AMIGO2, EGF, EYA2, DKK2, RPL39L, MBP, NAB1, ENGASE, PFKP, NRCAM, ATXN1, PRIM2, SCAMP1, IFIT1, NUP54, SHANK2, RAD51C, HPCAL1, ZNF174, PGM1, CSRP3, TM4SF20, SYNE1, INSIG1, JAG1, CBFB, TTLL7, HSD3B2, CCNA2, HNRNPA3, SYNCRIP, SNAP25, CETN3, SLC29A1, TRIB1, KCTD3, LDB3, PLA2G4C, STIL, MMD, JMJD1C, PON2, PIK3R1, TMEM204, ZBTB40, C1QTNF1, IGFBP4, UBTF, HTR2A, IFI44L, SWAP70, ABCA5, KLF4, ACADSB, MAP4, ZNF184, LDLRAD4, GPM6B, CPD, SEC22A, KAT7, VPS54, EPB42, PPP1R9A, ARHGEF3, NEBL, VPS37C, MICAL2, MBD5, PNMA8A, CDK18, SIAH1, TLE2, PTPN12, MAGOHB, MFHAS1, SAP18, NLGN4X, IFIT3, CEMIP2, URB1, SOD3, MEOX1, DCN, PRRX2, SVEP1, RAB2A, RDX, ANKS1A, RNF19B, MAGEH1, MED28, XAF1, GPR63, GRAMD4, TAPBPL, MAN1A1, DNAAF11, SNX7, RAP2A, RASAL2, SETBP1, COL2A1, TMEM258, SLC24A3, TIAM1, USP46, SLC4A2, STX5, PSEN2, TFDP2, VAMP5, SLC9D1, SIAH2, CNNM2, MAOB, CPS1, MYH2, CD14, INPP5K, HTR2B, CHD1L, COPA, FJX1, CABYR, MCM4, UBE2L6, SLC38A6, BGN, CTNNAL1, IRF1, TRPC4, CDC45, PADI2, FGF7, ARHGAP22, MTMR2, TRMT13, CTSO, PACSIN2, THY1, MNDA, EXOSC9, GLT8D1, NFIB, HSD17B8, KATNBL1, TGM2, MYOF, APOE, POPDC2, RBM38, HEBP1, ITGB1BP2, ATF2, PDLIM5, KLHL7, CLDN18, MCL1, H2AJ, LIMK2, LMAN1, STAG2, CDKN1C, PPP2CB, ECM2, CA12, ATP9A, KAT2A, SEMA5A, KDELR3, MRS2, ISG15, SERPINE1, TP53I3, CHST2, A2M, BHLHE41, TNFSF15, ZNF154, CCT8, PRKAG2, TFRC, HLA-A, MAP3K20, COL11A1, NBL1, SH3PXD2A, REEP1, ATAD2, SCG5, SPHK1, POU6F1, CREB3L2, DSE, RFWD3, HLA-DMA, PTGIS, RASA2, PENK, TNIK, LEPROTL1, VCL, COPZ1, ANGPTL2, EHD3, CCDC69, BTN2A2, NCDN, FKBP9, ANK1, TENT5A, FERMT1, ARHGAP6, UBE2J1, SLC27A3, NUDT21, SLIT3, FBXO11, CDO1, UGP2, WNT2, MYLK, PAMR1, RBMS1, CREG1, CORO2B, SORBS1, ADO, ADAM12, ITGA8, ANP32B, SMARCD3, GPRC5A, CLIC4, PIM2, C1RL, LRRFIP1, FAT4, AKR1C3, PCLO, RAB6B, GSAP, RMI1, DUSP3, SCARB2, KATNA1, CFLAR, PDGFRA, ATP5MG, DRAP1, AVL9, DCP2, PDLIM7, MPRIP, TUBB, CLTA, DUSP4, ETHE1, AKR1C1, XPOT, STIMATE, CALHM2, RBPMS, CCNE1, SKIL, SEMA3E, MXRA5, CILK1, RRM1, RFTN1, ATG9A, TOMM70, DPYD, AP5M1, MOG, PPP2R1B, EPB41L2, RRBP1, COL21A1, GAS1, CADM1, ENSA, ABCC1, CCDC59, COXFA4L2, RNF24, PRKD3, NABP1, SOX13, VAMP4, NAA16, EBAG9, FZD3, RYBP, KIF20A, IER2, MEGF6, MAMLD1, VKORC1, METTL18, ATMIN, ERMP1, SNAI2, VSNL1, BRINP1, NIPSNAP3B, EGR1, CD164, RPP25, MSANTD2, IFI44, THUMPD2, GPC3, TMOD3, STAT4, GAS7, GMFB, LOX, SERINC5, CASP8AP2, PLA2G5, TXNRD1, MARK4, TRIB2, SPTAN1, CNN1, DSN1, OBI1, PLEKHO1, H2BC21, CALD1, KCNN2, PPFIBP2, MYO10, CTSF, CNIH4, SSR2, SMCO4, ACVRL1, EPHX2, TUFT1, S1PR1, CREBL2, PTGES, SNTB2, ADRA2A, RASSF2, LTBP2, CHD3, EGFL6, UAP1, CCL7, ADORA1, RRAGD, TBPL1, SOCS6, EXPH5, ZSCAN18, DERA, PDPN, NOS3, GDF10, CDH1, HLA-B, PLLP, MMP11, PRAF2, ARHGEF9, DENND5B, GATC, CENPB, TAF1B, SBSPON, RBM7, LRRC59, PTPRC, GPC4, TM9SF1, EFHC2, GNAS, CTAGE1, PSMD13, INHBB, GGTLC1, EXOG, WEE1, RAB11FIP2, RND1, DZIP1, MSX1, COPZ2, EDNRB, ROGDI, PPP2R2A, PGF, OPN3, APPL2, SLC22A17, CETP, DUSP11, SYNM, ZNF211, EIF4A3, CRLF1, ALG13, ENTPD1, GNS, MICAL3, L1TD1, HNRNPDL, DRAM1, SRPK2, RBM3, PDE8A, HSPB7, MMP2, C1GALT1, IL10RB, ACVR2A, ALG5, HBB, POU2F1, NES, PTBP2, CKMT2, PLXDC1, RAB40B, AOPEP, GALC, ELF4, RCAN1, NXT1, NFYB, IRX5, NPPB, HSPB2, GTF2E2, FAP, TSC22D3, VAMP3, SLC6A8, MFAP2, SULF1, ADI1, APBA2, DAAM1, HBD, GSTA1, KCNK3, SRR, ARC, HABP4, ARHGDIB, ABLIM1, CXCL10, LMO4, PTX3, SNTA1, MAP4K5, NIP7, DYSF, YIPF5, EFHC1, RARRES2, PIAS2, PIBF1, KCNMB4, GCHFR, HMGCR, STXBP6, TMEM144, OLFML3, IVNS1ABP, MLYCD, WFS1, PPIB, RAPGEF5, PRUNE2, SIGMAR1, TMEM260, ISL1, PPA1, PTHLH, SRGN, PPP1R12B, GPSM2, RHOQ, MOAP1, MSH6, RAB20, C1QTNF3, ADCY9, RBM47, FTL, MAPRE2, P3H3, CKLF, LIMK1, DOP1B, TCF21, RAPGEF6, MYDGF, STMN2, DNAJC6, PLN, ARL6IP1, GUCY1A1, GALNT3, NPY, CHN1, MRPS15, EIPR1, TPST2, EPB41L4A, DCTPP1, SDC3, MED8, DLK1, TENM4, LHFPL6, DKK3, SPARCL1, IL1R1, STAT1, HECTD3, DNMBP, ATP11A, SPR, PDGFRB, LAMP3, GLRX, ACP6, MINDY2, RFX7, DES, CKAP4, NOL3, ITGA4, STC2, TCF7L1, TM4SF4, SEMA3C, OLFML1, ARPC5, PRKACB, RBL1, CYP7B1, ADM, CAMSAP1, FGFR2, MACF1, BABAM2, SHROOM2, GPRC5B, JAK2, ARFGAP3, CRIPT, IL33, LPAR6, PXDC1, ZFP37, NOAZFP, AASS, ACAD8, PAIP1, CCR10, TPD52, TMEM132A, PLPP3, CLCN6, CAV2, LSM6, MN1, ITGBL1, NXT2, CEP83, PALLD, TRAPPC6A, ANPEP, AP1S1, SSX1, DEPTOR, GALNT7, PRPF18, LHFPL2, RPE, KCNK2, XYLT1, KIF5B, ENPP2, CCDC22, SSR3, GLRB, MYO5A, HGF, KBTBD11, PPME1, FAH, KCNMB1, RPA3, RAB11FIP3, PTGS1, ATP11B, DNAJC15, ME2, EDEM1, ZNF804A, VGLL3, GAP43, SQOR, SNX4, APC, LOXL1, S100P, WNT5B, CYBRD1, FAIM, CUX1, KCNJ2, EFHD1, BNIP3L, RAB11FIP1, ENO3, ASTN2, AGPAT5, RAB33A, RCAN2, NEO1, SOX9, IGFBP3, ARMC9, LMCD1, LMOD1, DYNC1I1, ARHGEF40, TCEA1, HHAT, GOLT1B, MME, GPR153, RPL31, TOR1AIP1, MCCC1, TPM1, EVA1B, RAC3, OSTM1, ADAM19, ADGRA2, SRD5A3, COPS8, PARD3, CH25H, ENPP4, CPPED1, TMOD1, GSDME, ALG9, ZNF518A, SUN2, LARP6, MYLK3, SERHL2, JMJD6, CDIP1, PDLIM3, NDUFB8, CFD, SENP6, CYP2J2, SSR1, GYPB, PKIG, RGS7, TMEM176A, DIO2, TMEM100, MGP, HS2ST1, BET1L, OMD, ST3GAL5, STAG1, CBR4, GBP2, CHD7, TK2, CASP9, SP3, MYH3, HAUS7, LRRC32, CELF2, POT1, ERG, ITGA6, EPHA3, MPZL1, MXRA8, ACP1, SDC2, BMAL1, SNRPD1, ALG6, DCHS1, PLD1, OXSM, PROS1, BZW2, ABCA6, VASH1, ABCC4, MX1, TPMT, FRZB, HIPK2, ODC1, EMP2, XYLT2, CASP7, PSME4, MERTK, SERPIND1, ATP2A2, CD1D, FILIP1L, NIBAN1, PKM, ZBTB1, SRSF3, UNC5B, ATP5F1C, BTN3A3, ATG101, UPP1, KLF2, TULP3, ITPR3, NCAM2, SLC7A7, NDP, CYP20A1, PI4KA, LPCAT1, SPATS2L, MYLIP, RAP2C, MEPE, GMPPA, NREP, KCNB1, FKBP11, GCK, TSPYL4, MMP1, IGFBP7, PTEN, NRBF2, TCF3, PC, DUSP14, RFC2, HSPA4L, IL32, PIGA, CDS2, CLIC3, F3, SCRG1, MXI1, SCG2, PRUNE1, ACSS3, SORBS2, ZNF274, TBC1D1, SINHCAF, PIR, DDHD2, KIF1B, RERE, PBX1, INTS13, SLC9A8, SRPX2, SLC25A23, SPA17, TG, DTWD1, PRPS2, TBC1D8B, NMI, MYL9, UPB1, MNS1, DCK, SLC6A16, TNNT2, TSKU, CHI3L1, NTAQ1, PDE8B, WIPI2, TDRD7, YIF1A, ZBTB14, ALDH5A1, CPNE3, ERC2, PBX2, FNDC3A, FXR1, PRKAB2, SOX11, SLC31A2, IRAG2, PPM1B, RAB22A, MCM10, NRAS, ACTG2, ITGA7, GYG2, CST6, DPT, IFT52, N4BP2L2, CTDSPL, ZNF287, CALR, TNS3, SOCS5, NDE1, HIVEP2, DNM1, SLC35F2, PCOLCE2, LUM, FAM174B, PTPN4, FBXW7, EIF1AX, BEX1, EDN3, FSCN1, NR2F1, ITGA9, ZNF385D, GPX3, MMP27, GABBR2, TLE1, SLCO3A1, RMND5A, HTATIP2, ADAM23, APAF1, HNMT, ZNF557, GPD1L, MTCL1, N4BP2L1, GABBR1, PKP4, LDAF1, ATP8B2, DGKD, PTGDS, UBXN4, PCOLCE, C1D, C3, BTN2A1, C6orf120, SERPINH1, ITGB2, CRABP2, ARL1, SLC7A6, QRSL1, NIPAL3, CACNA1G, ZBTB18, CDH2, CAMK1D, CPA4, TGDS, PLCB4, STAM2, PARD6B, JUNB, IGF1, RPS6KA2, COL14A1, MYOM1, GYS1, SNRPG, AK2, CDH11, IVD, OPCML, SEC14L1, ITSN1, GSG1, SERPINB9, LRRN3, MOCOS, UBE2E3, PLTP, LAMA2, MCM6, RCN3, GSTP1, RPL36, MOB4, LAPTM4B, NCOA3, CDC6, CAND1, ASPA, HS3ST3A1, QKI, COG5, IL4R, SLC25A4, PHACTR4, HLF, DHTKD1, TNNC1, PDGFD, IFIT2, GPRASP1, PBLD, TIMP4, HLA-C, SPDL1, ALDH1B1, PGD, SRSF7, ACTC1, RIT1, PDLIM2, ITM2C, SLC7A4, RBM12, PAXIP1, GPRASP3, TNFRSF10C, PMP22, JUP, FBXO9, RECK, TNPO1, PKP2, ST6GAL1, ENTPD4, FKBP14, ICAM2, CCDC68, RNASET2, CLN5, IL27RA, WSB1, HOMER1, API5, NRG1, WFDC1, ACTA2, PLXND1, ROR1, CXCL12, NCAM1, CRYM, KIF3B, ALDH2, TEK, RGCC, COL4A1, COLEC10, KCNJ15, SMPD1, AKR1A1, DTL, ANKRD28, ITPKC, UMPS, TJP2, TMPO, TAP1, IL17B, MDFIC, VSTM4, TACC2, ISLR, INPP5A, GALNT10, CDH4, RBM5, BAG2, TAS2R1, CDH3, OGN, C11orf24, DIAPH2, CDKN2D, FAS, AGRN, TRIL, GRIA1, RPGRIP1L, XBP1, EIF4E2, SPTSSA, TNFRSF1B, AUTS2, GNAI3, COLEC12, ATP8A1, ZNF267, PRELP, MAP3K2, ALCAM, ATG5, YIPF6, ANTXR1, PLAC8, PTPN1, ORAI2, CEBPD, DERL1, PDK3, CACNB4, TAF7, SLC33A1, STON1, GSTM2, ALDH1A1, MAPRE3, SLC39A9, ABAT, TMF1, RPL35, RGS3, NUDT1, MEIS1, CISD1, PIK3C2B, ANAPC5, OGG1, MTERF3, TMEM243, ASCC3, PIKFYVE, CCDC88A, ATXN3, LIF, USP1, TNFAIP6, KANK1, TPM4, TRAF5, PDE1A, ALDH8A1, RRAD, ANKRD36, DEPDC1, TGFB2, KAZALD1, CLU, TOB2, FMOD, PRDX2, ADD3, VAMP1, KLF5, EPHB4, ZNF814, MOXD1, IFT20, AMOTL2, TGFBI, ITPR1, BCAM, WASF3, DUSP26, ARHGEF17, SLC14A1, CDKN1A, SLC1A3, NFYA, TRPM6, GADD45G, MTSS2, ADK, SLC26A2, RBPJ, HSPB3, QPCT, MECOM, ACTA1, TSPAN12, THBS1, GATM, RALB, DIRAS3, FGF2, ZNF423, PHKA1, TRIM16, GATAD2A, CD9, SMPX, TEAD4, FZD1, KHDRBS3, PRRX1, FGD6, MMP14, ADAM17, MATN3, HSPB6, MAP2K1, UBL3, TTN, LAMA5, GTF3C1, EDN1, ITIH5, SCUBE2, PLSCR1, PDCD1LG2, PLOD2, REEP2, LBR, NUP153, TFPI2, LPIN1, ALMS1, AHNAK, LAMB1, SLC2A5, RUNX1T1, SPTLC2, SS18L2, ATG2A, LIFR, GYPA, PEA15, SMC1A, SLC12A2, TWF1, SLC4A3, SIGLEC15, ME3, TTC39A, HCFC1R1, CELA2B, FAM117A, EGR3, UBE2W, NMT2, MARCKS, MYL4, PRKCI, GGCX, RGS13, MRPS16, SMAD4, OAZ2, C5, TM4SF1, SERINC3, GLI2, PLPPR4, GRIK2, ZMIZ1, CASP10, RNF8, KCNH2, SUSD5, CACNA2D3, CCL11, TMEM39A, POPDC3, CDC42EP4, MAD1L1, SLC50A1, OTUD3, RHOB, PTPRD, SNX27, MAGI1, GPR183, SVIL, KRT18, SHB, TNFAIP3, BAMBI, SMAD7, LARGE1, BICC1, LANCL1, RHOBTB3, SUGCT, MT1F, EEF1AKMT3, ABHD5, C1S, C12orf43, AKAP11, TKT, PTGIR, ZNF365, HSD3B1, PDGFRL, F11R, ANK3, MYH6, CD36, DUSP7, ZFP36L2, PARP1, KLHL24, ENPP1, USP36, MYO5C, XPNPEP1, ITGB1, CDH13, ATP8A2, SMPDL3A, CRIP1, PARP12, LGMN, FBN2, ITGA1, MARF1, CA11, ITGB3BP, SRBD1, PRPF4, CD226, YWHAH, TBC1D16, LDB2, BMP2K, PLEK2, SORT1, CYB5R1, FHOD3, INPP4A, IL11, PDE4DIP, KLHL21, FNBP1, H2BC5, CCNJL, GIPC2, TTBK2, DOCK10, MEF2C, HINT1, TDG, SYNPO2L, CSTA, HSDL2, STEAP1, PGAM2, ADH5, MSRA, EZR, TMEM47, CBR3, CDC42, MYOZ2, CHRDL1, IPO9, SFTPD, RASGRP2, RNF41, SLC38A1, RALA, RCOR3, LRRC49, CARMIL1, PDE4B, PCSK5, MAFF, EYA1, NPPA, RAB8B, ADH1B, ATP2B1, PTPRE, ITGB1BP1, ID2, RASGRP3, EVC, TNNI3, COMP, GPX7, PDK1, PELI2, ILF2, SLC39A1, TSPAN2, NR3C1, GMPR, ATP10A, GKN1, CNN2, RABGAP1L, RGS5, POLE2, SLC1A1, RFC4, SLIT2, OBSL1, AHCYL2, CD44, UBA2, KANSL1L, UGDH, HMCES, KLC1, MYH11, GOSR2, RNF114, BCL7A, SRP72, SUV39H2, WASF2, HOXA11, ZDHHC14, FLRT3, STAT5B, TNFSF18, CDH8, RUBCN, SFT2D2, CRELD2, GTF2A2, ATF1, TRAM1, GADD45A, NSG1, DUSP10, TSPAN8, POLR3C, DLC1, EAF2, KCNK1, THAP12, MYBL1, PLS1, C1R, LGR5, OSBPL10, CACNB2, DPYSL2, RASSF4, EML1, PDSS1, PRKAR2B, RNF115, HOPX, SLC12A8, EML2, PLXDC2, NECAB2, HAGH, NUFIP1, C2CD3, RECQL, SLC20A1, WDHD1, DOP1A, IQGAP1, AIDA, FCMR, LPP, FUT4, MAF, NT5E, TNFRSF21, ADGRG2, CAND2, STAT3, HEG1, ADGRG6, PGPEP1, MYL7, SCN5A, EDNRA, FGF9, ADAMTS5, TPM2, BCR, FOXO3, FAM13B, CSRNP3, GUCY1B1, BTG3, BACE2, PLCL2, CCDC15, ARSB, CEP68, AKAP1, SLC23A2, PCGF2, EFS, MEX3D, EMP1, SOSTDC1, CYP26B1, SNRPA1, EPM2A, UTRN, SLC10A3, PTMA, CDK2AP2, INPP5F, PPP2R5A, EPHA4, MSRB2, RRAS2, TRIM37, FZD5, CCNE2, ANXA4, PGM3, KIAA0319L, PDE4D, FAM171A1, COL8A2, TRHDE, MMP12, MCMBP, RAB32, CTBP2, DDX24, ASPH, CASQ2, ERCC8, H1-2, LRRC17, CSGALNACT2, SERPINB10, SIRAL2, HACD1, HSPA2, PTPRO, INSIG2, PAPPA, CLEC11A, CTBS, SLC2A8, CD24, COLEC11, TAGLN2, PRSS12, BTK, RABEP1, STK38L, ATM, BTN3A2, PPP2R3A, SLC5A12, PRIM1, CAP2, SLC25A24, ZBED8, ZNF185, ERLIN1, RNASEH2A, SAV1, SRPK3, GRN, GGCT, BRIX1, GCLM, VASH2, RAP1GAP2, FZD4, RNASE4, HLA-G, ERAP1, GATA6, PIGF, ZNF141, MPDZ, CLCF1, ZBTB10, FNBP1L, UGCG, ARHGEF6, CDK2, MAFB, LY75, CHM, PHLDA1, INTS6, PLP1, FUT8, MAGEL2, KLF11, STUM, NET1, SUGP2, HPS5, COLQ, PRPF39, COL10A1, AMPD3, STEAP3, FGL2, SPP1, GPALPP1, GFPT2, TXNIP, COL4A2, LOC728392, TYRP1, BHLHE40, HFE, RTN2, ST6GALNAC5, MARCKSL1, METTL5, SPINT2, CAB39, ID3, MATCAP2, PPARGC1A, HMOX1, RGS2, SMARCA2, COL1A1, CTPS1, PLXNC1, PBXIP1, SYNE2, OLFML2A, ART4, FTH1, NRXN3, VWA5A, ARHGEF10, ELN, EZH1, TLCD3A, DONSON, LRPAP1, DNAJB14, KCNS3, OPA1, DHFR, TBC1D4, PI4K2A, NECAP2, PLS3, CILP, ERP44, PAM, GDI2, PTGS2, FZD6, ACTN2, PPARD, CLUL1, PAPOLG, SNRPB, BTG2, CLN8, ITGB3, VDR, KRT10, CSRP2, DGKI, XIAP, RFC5, USP13, SYT11, CLASP2, CDK20, ITM2A, SLC25A14, NPTXR, RETREG1, MOCS1, MANBA, AAMDC, NPM3, SLC43A3, CDC14B, CXADR, SPRY2, BDKRB2, SLC24A1, NFATC2IP, POGLUT2, CYFIP2, SPTLC1, SACM1L, EPB41L1, CKB, PYCARD, OSR2, FHL3, SH3BGRL3, NETO2, PNMA2, ANKRD1, ITGA2, NR1H3, TERF1, MKRN1, NACC2, CDC20, DOK1, SNX24, EGR2, ITM2B, KLF10, FAM184A, ABCA1, ZCCHC24, LY96, TIPIN, SLC5A3, PORCN, LRRC2, SH3GL3, SENP3, CHTOP, SIK2, LRRC15, PIGC, NF2, GMPS, MPPED2, AGER, ZNF232, CCL5, ADPGK, MRGBP, MFAP4, TYMP, DTNA, NADK, FBLN2, BMP4, EIF2AK1, OXCT2, EFNB3, TES, CD40, TXLNA, FLNC, SQLE
